Paper: PMC3750284
Source: Rummagene, which extracts columns of genes from supplementary tables. Genes are given as human symbols even where the study used another organism, and not in the table's order.

Column: 1297-9716-44-65.nxml--Unnamed_0
Caption: was characterized by measuring the mRNA expression level of IFN-γ, IL-1β, IL-5, IL-6, IL-10, IL-1**2**  Statistical analysis of mRNA expression levelsASB1ASB2ASB3ASB6ASB7ASB9ASB11ASB13ASB14Negative Control
Genes (9): ASB1, ASB11, ASB13, ASB14, ASB2, ASB3, ASB6, ASB7, ASB9
